Paper: PMC13567791
Gene lists read by software from the paper's tables and supplementary files (Rummagene). Names were converted to human gene symbols, whatever the organism studied; row order is not kept.

Column: pone.0353031.s001.xlsx-STable7-Unnamed_2; pone.0353031.s001.xlsx-STable7-Unnamed_3
Genes (21): AAGAB, ZYX, IRGM, SMIM3, TRPV6, SMAD3, CEBPA, COX15, TRPV5, GPX3, C15orf61, PIAS1, EPHB6, RBM22, RSPO3, TNIP1, NKX2-3, RNF146, ZNF300, SOFU1, CWF19L1

Column: pone.0353031.s001.xlsx-STable8-Unnamed_1
Genes (8): FADS2, SMAD3, FADS1, ZPBP2, PRKAA1, RSPO3, ATG16L1, IRGM
